Paper: PMC12562651
Gene lists read by software from the paper's tables and supplementary files (Rummagene). Names were converted to human gene symbols, whatever the organism studied; row order is not kept.

Column: entropy-27-01077.nxml-Table_4-Gene_Name
Genes (10): IL7, TMEM117, TTC28, NDST4, ATP6V0D1, PARD3B, CKAP2L, CACNB4, TIAM1, EIF2AK2

Column: entropy-27-01077.nxml-Table_5-Gene_Name
Genes (9): AGPAT4, RCBTB1, STX3, RGS3, PKNOX2, SYCE1, GCSH, KIRREL3, CSMD1
